Paper: PMC9529892 (part 3 of 4)
Gene lists read by software from the paper's tables and supplementary files (Rummagene). Names were converted to human gene symbols, whatever the organism studied; row order is not kept.

Column: 41598_2022_20927_MOESM10_ESM.xlsx-Table_S1-TF_regulons_including-Unnamed_61
Caption: GATA3, and PPARG19. TF regulons, including TFs and all targets, are shown in Table **S2**  Supplementary Table S2
Genes (68): COX7A2L, EP400, RDH16, RPL11, PAFAH1B2, RPS12, KMT2D, SYF2, RPL41, SNX6, TMX1, GHITM, UQCRB, SNX3, NDUFS4, SMIM20, FAM120C, DNAJA2, UBXN1, SAMD4B, MTCH2, SETD5, RPL22, HECTD4, COX7C, ZMAT2, IMP3, ATP5PB, RPL26, LDHB, RPL21, TUBGCP3, SETD1B, RSL24D1, NPM1, RPL23, XPO5, SEC11A, TOMM7, PDHB, DOT1L, RBM28, PPCS, ILF3, EEF1A1, COMMD8, SMG7, BTBD1, RPS23, KGD4, TRRAP, NRF1, CCNG1, PPID, KMT2B, FAM174A, NFU1, YIPF5, RPL35A, NDUFA12, FAHD1, LHX4, COA1, TMEM59, CHP1, ZSCAN25, ANKRD52, RPL34

Column: 41598_2022_20927_MOESM10_ESM.xlsx-Table_S1-TF_regulons_including-Unnamed_62
Caption: GATA3, and PPARG19. TF regulons, including TFs and all targets, are shown in Table **S2**  Supplementary Table S2
Genes (96): RPL26, CSNK1A1, RAB11A, RNF14, LCT, SLC25A46, FOXL2, HSPA4, ELL3, ATP6V1B1, MAT2B, LRRIQ4, KIF18B, DDN, EEF1A1, ZMYND10, ADM2, WDR62, RPS25, BTBD1, DNAJA2, SLC11A1, BLOC1S2, VGF, TSPYL1, EID1, RPL36AL, C16orf95, CFAP161, SARAF, EFCAB12, DLX2, RPL23, COPS4, RPL17, ASPHD1, C21orf58, FUNDC1, PRDM12, RPL31, IGFBP1, PPA2, RPL34, POLE, SYF2, KGD4, TMEM9B, PAFAH1B2, FOXM1, ESPL1, OTX1, TCEAL8, SCGB1A1, CCNG1, BTBD10, CEND1, LDHB, IGBP1, NACA, NPB, ADAM11, EN2, SEC11A, FBXO39, TMX1, EIF4A2, WNK4, THG1L, SLC9A5, MOAP1, PGBDF, ST13, MAST1, VPS4B, BECN2, DLK2, MYZAP, ABCG4, BORCS7, GPR156, COMMD8, RPL22, FAM174A, CHMP3, ANAPC16, DMRTA2, TMEM269, NDUFS4, NSA2, RSL24D1, EAPP, EIF4B, RPS23, HSD17B4, COX7C, CCNDBP1

Column: 41598_2022_20927_MOESM10_ESM.xlsx-Table_S1-TF_regulons_including-Unnamed_63
Caption: GATA3, and PPARG19. TF regulons, including TFs and all targets, are shown in Table **S2**  Supplementary Table S2
Genes (41): IYD, FAM25A, ZMAT1, SCAI, KLF12, CSTA, CNTRL, BEX3, FRMPD4, MANF, KRT23, ZBTB26, ATP2C2, ENO1, ZNF711, MMP13, MRGPRX2, ERCC6L2, PTPDC1, PBX3, FXN, NWD2, FCRLB, S100A14, CERS3, MS4A8, CDC14B, NIN, ZNF510, TRPV5, CYP4B1, LGALS4, EPS8L3, TLE4, DQX1, PADI3, KRT78, ZNF462, FKBP15, TPI1, BNIP3

Column: 41598_2022_20927_MOESM10_ESM.xlsx-Table_S1-TF_regulons_including-Unnamed_64
Caption: GATA3, and PPARG19. TF regulons, including TFs and all targets, are shown in Table **S2**  Supplementary Table S2
Genes (53): MAPK8IP2, NHLH1, RPS23, CFAP157, RPL6, LDHB, TPT1, DKKL1, HESX1, AMELY, RPL3, GHRHR, RPL5, RPL4, HPN, VWA3A, SHD, PRXL2A, KIF18B, RDM1, TICRR, PDX1, ITGA6, SUN3, NSG1, UGT2B17, THG1L, RPS4X, RAD54L, TACO1, PLK1, EFCAB12, NACA, RPL23, NR5A1, PAX6, CDX2, NKX2-5, STN1, RACK1, FOXM1, ASIC3, RPL10A, EIF3E, PLEK2, TTLL6, EEF1A1, ERICH6, EIF4B, C19orf73, IGBP1, SCGN, CHAF1B

Column: 41598_2022_20927_MOESM10_ESM.xlsx-Table_S1-TF_regulons_including-Unnamed_65
Caption: GATA3, and PPARG19. TF regulons, including TFs and all targets, are shown in Table **S2**  Supplementary Table S2
Genes (111): SCARA5, XKR5, PLPPR4, EDAR, MOXD1, PGR, ABCA8, SGCZ, CPED1, CLMP, AGTR1, COLEC12, MYOCD, PLXDC2, FCER1A, PREX2, ETV1, ARL15, DVL1, STXBP6, PNMA2, NALCN, F8, ATRNL1, CD1C, NPTX1, HAND2, SPAG4, ENPP2, SPON1, TENM2, ZNF25, UNC45B, C1QTNF7, CCDC137, COL11A1, GFRA1, LRRC3B, NAP1L3, NDST4, BNC2, TLL1, AOX1, NPR3, PPFIA3, NELL1, ENPP6, AFF3, CDH11, ZNF728, MORC1, CNTN1, MYH13, TRPC3, CDH20, NPFFR2, PACSIN3, RCBTB2, DDR2, KEAP1, EYA1, VIPR2, HACD1, NOVA1, TMEM100, DNAJC18, VSTM4, TRPA1, EPHA5, FGF9, EDIL3, PEG3, ADAMTS19, PDGFRA, PTGER2, TSLP, HTR2B, PID1, BMP5, GALNTL6, GDNF, SLC27A6, HILPDA, TACR3, MFAP4, POLR2H, ANO4, HHIP, ZNF483, PLPPR5, LUM, DCN, EYA4, ROBO2, COL6A5, HLF, KNDC1, SORCS1, NDNF, SHISA6, LHCGR, KCNS2, PABPC5, LEPR, TCF21, WIF1, TRAF4, SLC8A3, NTRK3, HMGCLL1, LSAMP

Column: 41598_2022_20927_MOESM10_ESM.xlsx-Table_S1-TF_regulons_including-Unnamed_66
Caption: GATA3, and PPARG19. TF regulons, including TFs and all targets, are shown in Table **S2**  Supplementary Table S2
Genes (62): LRRC63, GVQW3, B4GALNT3, RFX2, OGG1, CUEDC1, XRCC5, PTCH2, XKRX, CHST6, ATP5F1E, RPL7, P4HA1, PLIN5, CLDN3, ENO3, WNT8B, NHERF4, FOXI1, ARMH1, FABP5, BFSP1, C17orf107, AIG1, POU2F3, RHD, ST13, GPR37L1, ZYG11A, BTBD1, NUTM2G, TRPM5, COX7C, CFAP57, CLCN6, CATSPERG, KIAA0319, HSPA8, LDHB, USP54, HSD17B3, SPEM1, PAN2, NPAS1, TMC3, SNX6, MESP1, HSPB9, GAL3ST1, ACTR3, C11orf71, OAZ3, CSNK1A1, POU2AF2, NR1I3, BBOF1, LINGO4, RSPH1, NPC1L1, DCST2, CCDC121, NGRN

Column: 41598_2022_20927_MOESM10_ESM.xlsx-Table_S1-TF_regulons_including-Unnamed_67
Caption: GATA3, and PPARG19. TF regulons, including TFs and all targets, are shown in Table **S2**  Supplementary Table S2
Genes (59): RP1, LRP2, POLQ, CCDC150, ZNF695, NSG1, ANXA10, ISM2, CEACAM16, MIMS2, TPH1, CD9, AQP3, KAZALD1, RETREG2, KNTC1, CTXN2, AGBL4, CACNA1A, RTKN2, MAPKAPK3, CST9, ADAM29, SH3BGRL, MPP4, NGRN, GPRASP2, KIF18A, MED11, POU4F1, SGO1, CALR3, BRCA2, GRIN2D, SMC1B, TSPYL1, ITPRID1, SPAG5, IGFL2, HELLS, MUC16, OTOG, ADAM18, EZH2, ALK, ART3, FAM174A, KIF14, TMEM179, PTPRN2, OR8K1, CDC25C, BEAN1, LRTM3, RUMY1, RIBC2, WDR49, ARHGAP11A, KNL1

Column: 41598_2022_20927_MOESM10_ESM.xlsx-Table_S1-TF_regulons_including-Unnamed_68
Caption: GATA3, and PPARG19. TF regulons, including TFs and all targets, are shown in Table **S2**  Supplementary Table S2
Genes (68): KLF12, USP44, C8orf48, STK33, CYP2J2, BUB3, M1AP, CD8B2, KCTD11, EIF5A2, SCN9A, PLA2G2F, PRKAA2, LRP1B, CEP112, PRDM5, DIRAS3, CSTB, CPE, SEMA7A, FCRLB, PFKFB4, AMIGO2, L3MBTL4, CAVIN2, RARB, TRAM1L1, MTCP1, TLE6, TRO, SLITRK4, ADGRB3, TPD52L1, PCDH20, NYNRIN, TRPS1, GIPC2, NMNAT3, LRRC4C, CNNM1, LRP12, CHST10, CDCA7L, POFUT4, ENO2, THSD7B, TRIM58, CCNG2, CSRNP3, ERO1A, CLDN10, PABPC5, CPNE8, ACSS3, BAIAP3, SPAG4, NOVA1, WDR17, RNF180, VWDE, NEO1, GLUD2, CCDC181, PAM, PLAGL1, CDK2, RETREG1, NAP1L2

Column: 41598_2022_20927_MOESM10_ESM.xlsx-Table_S1-TF_regulons_including-Unnamed_69
Caption: GATA3, and PPARG19. TF regulons, including TFs and all targets, are shown in Table **S2**  Supplementary Table S2
Genes (59): DAAM2, SOX11, PCDH12, STIL, CDK5R1, SARAF, GRM8, CFAP68, ST13, CLSPN, LOXL2, DIAPH3, TSPYL1, E2F2, NID2, LAMA4, DYSF, THG1L, GJC1, ACAN, PTGIR, NACA, SYNM, MED11, IGBP1, BTBD10, COL5A3, PLXDC1, BTF3, NRCAM, ABHD14B, COL4A2, THY1, RFX8, RPL26, EIF4B, ENTPD3, COL4A1, ARHGAP24, ADAMTS2, OR51E2, MCAM, LZTS1, OR51E1, PRRX1, GBX2, CTR9, KIF15, INSRR, NRP2, CDC45, RAD54L, RPL31, MCM10, ADAMTS12, RACK1, CENPI, GPRASP2, EGFLAM

Column: 41598_2022_20927_MOESM10_ESM.xlsx-Table_S1-TF_regulons_including-Unnamed_70
Caption: GATA3, and PPARG19. TF regulons, including TFs and all targets, are shown in Table **S2**  Supplementary Table S2
Genes (99): ETV5, BTBD10, ERVMER34-1, NUAK2, PROC, EEF1A1, SALL4, CLCN4, SOX9, SLC9A7, ALDH3B2, SMCO4, FABP5, HAS2, KRT23, STN1, F5, RPL7, PRXL2A, TTC9, INA, TTC8, RPL10A, RNF19B, SLC1A3, GPC4, PDE3B, NEURL1B, SRD5A3, RPS24, RPS27A, CDC42EP3, STEAP4, EEF1G, ALDH1A2, MAP3K14, NOTCH2, IFNAR2, SHROOM3, RPL11, FAM107B, FBXO32, TENT5C, RPS3A, SPMIP5, RUNX2, TRPV6, MYBL1, ANXA10, RPL17, SH3KBP1, NAV2, EPHX1, RPL12, RPS12, RPL34, FNIP2, TCEAL1, MAST2, SERTAD4, ITGB8, RPL23, SLC46A1, GMPR2, OSBPL10, FMNL3, SRGAP2, RPL37A, SCIN, S100A9, PRDM1, RPL37, RPS10, GAS7, XKRX, CUEDC1, ASAP2, RASGRF1, NACA, RPS25, ENC1, RPS15A, RPL31, SCARA3, TPRG1, CFAP68, PLK2, ZNF860, BTBD16, PELI1, S100A10, GFOD1, FABP6, SIRPA, LYST, TMEM65, CMTM8, THYN1, KSR1

Column: 41598_2022_20927_MOESM10_ESM.xlsx-Table_S1-TF_regulons_including-Unnamed_71
Caption: GATA3, and PPARG19. TF regulons, including TFs and all targets, are shown in Table **S2**  Supplementary Table S2
Genes (108): FNIP2, RPL31, RPS2, EEF1A1, RPS17, RPL27A, LYN, SLC28A3, NUAK2, TESK2, RPS27A, RPS8, NDUFB8, RPS18, ZBTB8B, CLCN3, RPL23, RPS3, RPL4, C2CD4A, CHMP3, RPL7, EGF, RPL24, NMNAT2, RPL15, TPT1, NFIL3, RPS3A, EIF3E, FABP6, RPL3, SLC5A5, GSTO1, RPL26, NACA, RPL11, WNK4, TCEAL1, RPL13, ZNF277, HTR1F, PDCD2, RPL10A, CDK2, SLC46A1, RACK1, NGRN, GMPR2, PLEKHS1, OAZ3, DOCK3, SGK2, RPL37A, NR0B1, SERPINB5, BTBD16, PLBD1, PLCD3, L3MBTL3, PPM1D, SLC12A3, RPL17, EIF3D, TDRKH, RPL13A, RPS24, RPS23, NSG1, PRXL2A, TMEM86A, THG1L, CDK5R1, ANXA10, CXXC5, RPL5, EEF1B2, ALOX15, BTF3, TDRD12, RPS4X, FNDC5, IGDCC3, SALL4, FABP5, SH3KBP1, STN1, FADS1, BTBD10, COX4I1, CCNDBP1, DZIP1L, TEX14, RPL34, GDPD2, EIF4B, RPL19, DYNC1I2, DHCR24, RPS12, CFAP68, RUNX2, ACKR2, EEF1G, TMEM270, NAB2, RPL6, RPL12

Column: 41598_2022_20927_MOESM10_ESM.xlsx-Table_S1-TF_regulons_including-Unnamed_72
Caption: GATA3, and PPARG19. TF regulons, including TFs and all targets, are shown in Table **S2**  Supplementary Table S2
Genes (106): SHOX2, HPN, DEFB126, KIF2C, FAM219B, E2F2, CENPW, RACGAP1, DSCC1, PGLYRP4, MS4A13, RRM2, NCAPG, NDC80, NUTM1, KIF15, HSPB9, CENPI, SGO1, ELOVL3, XAGE2, ORM2, LVRN, DEPDC1B, LBP, AURKA, CKM, CDCA3, ANXA10, FREM3, NCAPH, MAGEA10, BTBD10, ILDR2, WFDC3, NMNAT2, GPR158, TYRP1, YBX2, MCM10, TOP2A, RUMY1, KCNJ10, FATE1, NGRN, ROPN1L, TPX2, ARHGAP11A, CHRM3, LGSN, CR1L, XAGE1A, SPC24, ZNF716, PRXL2A, RPL12, CLDN19, PLA2G4E, BIRC5, CKAP2L, ADAMTS20, SERPINB7, PRR11, FEZF1, LRP2, DTL, C5orf58, CHAF1B, MYBPC3, CSAG3, NSG1, XAGE1B, FABP5, MCHR2, MAGEA1, MOGAT2, BRDT, HOXC10, EME1, KPNA7, ANLN, LYPD8, TM4SF4, FNDC7, MKX, CDCA5, SIGLEC15, SPAG5, FOXD1, PLK5, EMX1, NEK2, OIP5, STN1, POTED, KCNH7, CDKL1, KIF4A, IGBP1, ABCC4, SPOCD1, SKA3, FSTL5, RUMY2, PIK3C2G, CFAP68

Column: 41598_2022_20927_MOESM10_ESM.xlsx-Table_S1-TF_regulons_including-Unnamed_73
Caption: GATA3, and PPARG19. TF regulons, including TFs and all targets, are shown in Table **S2**  Supplementary Table S2
Genes (59): SIX2, ACKR4, RPLP2, GFOD1, IRF2BP2, STON1, STIM1, SHMT2, EPHA1, TMEM65, LRIG3, MAPK4, CNDP2, RAB11FIP2, SUSD1, PPFIBP2, ATP8B1, MOGAT2, MMP13, DUSP6, FAM149A, XPA, PTGFRN, HOXA13, SLC1A5, NKAPD1, COXFA4L2, METRN, RPS6, FAM13B, CTR9, RPL26, EMX2, RPS6KL1, ALKBH8, SH2D4A, RBBP8, ADAM15, SLC68A1, SLC4A4, SIX3, HAS2, ZNF253, TLE4, DHX29, CMTM8, IFT74, KLHL9, CADM1, PTGR1, SKAP1, CFAP36, TIMM10B, TGS1, IGBP1, LARP7, LGALSL, CFAP68, GSPT2

Column: 41598_2022_20927_MOESM10_ESM.xlsx-Table_S1-TF_regulons_including-Unnamed_74
Caption: GATA3, and PPARG19. TF regulons, including TFs and all targets, are shown in Table **S2**  Supplementary Table S2
Genes (108): EDA2R, WDR36, UBE2L6, CHRM4, MRPS27, FEM1B, CFAP210, GCGR, MTMR14, CEBPZOS, CROT, SUPT5H, LONP1, PRRC1, FZD3, SACK1B, LNPEP, ACTR1B, ASL, CLCN3, KBTBD7, AMDHD1, PSENEN, CPNE3, RYK, LGR4, CRELD2, CSNK1G3, TMEM68, CREG1, MIMS2, HDGFL3, FBXW11, MYO7A, CNIH1, SMPDL3B, SESN1, NDFIP2, NECTIN2, AP3M1, PLAUR, SOWAHC, LLGL2, MAN2A1, TYMP, CDK11B, KBTBD6, SAP30BP, VAV3, EIF3E, MDK, DKKL1, FBXO6, PGGT1B, DPY19L4, RABL3, ABTB3, DDX39A, DRC12, BRME1, TRMT1L, ZNF653, TNPO1, SMAD5, LMBRD1, SREK1IP1, INAFM2, DHDH, SLC35D1, GOLGA2, MAP2K2, IRAK1, PURA, NSUN5, MAP7D1, CUL5, SMIM15, EFNA3, FAM13C, TMTC3, DDX49, SLC38A2, BPIFB1, DTWD2, PPFIA3, ATAD3A, MBNL2, EXTL2, TRAF2, ZBTB10, MIIP, MANEA, GRPEL2, CDX1, SKP1, SCAMP1, IDE, SLX9, CNOT6L, HSH2D, PERP, STAT5A, ITM2B, ZNF770, FERMT1, RAB4A, PANK3, CCNG1

Column: 41598_2022_20927_MOESM10_ESM.xlsx-Table_S1-TF_regulons_including-Unnamed_75
Caption: GATA3, and PPARG19. TF regulons, including TFs and all targets, are shown in Table **S2**  Supplementary Table S2
Genes (60): ADA, ABCC5, PTPRH, RFC2, FSBP, KLB, EFHD2, MUC1, FRMD3, ABLIM1, MFN2, KCTD16, KLHL13, BMPR1A, BTBD7, NUDT1, RAET1L, PPP1R14C, PROX1, RCAN3, SPMIP5, HES2, DAPK2, ETV4, ZFYVE9, CTSE, E2F1, UBL3, GATA2, ZBTB8A, ATOH8, FZD7, HES5, AIMP2, PRSS22, PDE7B, TSPAN8, MXI1, ID4, GALE, USF1, ZSCAN5C, SMAD6, LCN2, SMAD9, TOR1AIP1, RPS6KC1, RASAL1, SMAD7, PADI1, AZGP1, ID2, CEP85, ULBP2, CRTAC1, PSMC4, GRIK3, BMP2, PGD, MPPED1

Column: 41598_2022_20927_MOESM10_ESM.xlsx-Table_S1-TF_regulons_including-Unnamed_76
Caption: GATA3, and PPARG19. TF regulons, including TFs and all targets, are shown in Table **S2**  Supplementary Table S2
Genes (73): UBE2T, MAF, KIF15, SHCBP1, KNL1, CCNB1, CEP55, CDKN3, PSTPIP1, TPX2, FGD2, CCDC187, CCNA2, NADSYN1, LMNB1, HMGB2, RACGAP1, KIF20A, GPSM3, TOP2A, SACK1D, TTK, CCNB2, PTAFR, DBI, LFNG, PRC1, DKC1, CACYBP, CDC6, CBFA2T3, DSCC1, BUB1B, CENPA, NEK2, CDK1, KIF11, MAD2L1, NPTX1, ANLN, NUSAP1, SKA3, RNF166, KIF2C, GPD1L, FCMR, DLGAP5, HMGCS1, NCAPH, KPNA2, NEFL, SHC2, BIRC5, GGCT, CENPF, KIF4A, DEPDC1, CYP51A1, PFDN2, WDR86, PSMB10, KIF23, VAMP7, NUF2, UBA2, TMEM229B, KIF14, SNAI3, YWHAG, RAD51AP1, C16orf54, SLC23A2, NCAPG

Column: 41598_2022_20927_MOESM10_ESM.xlsx-Table_S1-TF_regulons_including-Unnamed_77
Caption: GATA3, and PPARG19. TF regulons, including TFs and all targets, are shown in Table **S2**  Supplementary Table S2
Genes (46): AQP12A, ENO2, APOL3, ESPL1, NDRG1, TRIM27, TMEM156, PPFIA4, CIT, DAPP1, LCMT2, LY6G6C, PHKA2, TKT, ENTPD2, TMEM94, TONSL, RDH13, FASN, HOXC13, DOT1L, CAMSAP3, ZNF473, CARM1, SNAPC5, GPRC5A, HMGA1, MESD, GRB7, GRIN2D, TGIF1, VEGFA, MKNK2, PTBP1, MEX3A, IQGAP3, HIC2, DVL1, FOXM1, NECTIN4, TMEM41A, NCKIPSD, ERRFI1, TRIM28, GPI, COQ7

Column: 41598_2022_20927_MOESM10_ESM.xlsx-Table_S1-TF_regulons_including-Unnamed_78
Caption: GATA3, and PPARG19. TF regulons, including TFs and all targets, are shown in Table **S2**  Supplementary Table S2
Genes (81): MEX3B, NT5DC4, ESCO2, ONECUT1, FSHR, DCLK3, BUB1B, AUNIP, RFX8, IL9R, MCM10, DIAPH3, PPEF1, EME1, PAX1, OR51E1, SOX11, ANKRD33, SCN2A, COL4A2, SMIM43, CDCA8, COL4A1, TRPC4, WFDC10B, TAL1, RUMY1, ACAN, CDH13, MCAM, FBP1, COL2A1, INHBA, TNR, SLC35F1, TSPYL1, ZNF560, ELOVL2, LRTM3, PPM1E, NRCAM, RGS20, MAP2, NREP, ANKRD1, TIPE1, LRP2, CDCA3, CCDC150, PLXDC1, CENPF, UGT2B4, APLN, SLC13A2, CHRNA1, TCHHL1, MS4A8, B4GALNT1, ZNF695, SKA3, CAMK1G, KNL1, NCAPH, CBLN4, LINGO1, GJC1, CDH6, ANKS4B, GUCY1A2, ITGA1, XRCC2, BEST3, APOLD1, SLC22A16, RP1, KCNJ2, CFAP68, ANLN, CACNA1C, GPR158, CTR9

Column: 41598_2022_20927_MOESM10_ESM.xlsx-Table_S1-TF_regulons_including-Unnamed_79
Caption: GATA3, and PPARG19. TF regulons, including TFs and all targets, are shown in Table **S2**  Supplementary Table S2
Genes (127): TFAP2A, FAT2, EML1, OXSR1, TP63, GLMN, TXNDC16, UNC13C, HMOX1, RALBP1, CD24, TSKU, PFKFB2, ACOX1, SLC19A2, MYC, FSCN1, HS2ST1, KCTD15, IDI1, OSGIN2, CTSL, HAVCR1, PLCD3, ACSL1, CHIA, DCSTAMP, SH3KBP1, EIF4EBP3, TTR, SLC12A3, RAB9A, STEAP1, RSAD2, SELL, SEMG1, BPGM, HMGB3, SLC17A4, ANXA3, MME, ATP6V0D2, SPCS2, CPM, MSH2, UPK3A, PKHD1, SOX15, RHOA, ZYG11B, MGAT4A, CDH3, TMEM97, DUSP7, ABCD3, SLC9A2, GNA14, SLC31A2, TIMD4, SLC30A2, ACSM3, USP46, CCR8, SPAG9, GCKR, LY6D, SLC28A3, SLC9A4, GJB4, EAF2, PGLYRP2, PSG8, GRK3, IHH, CDK14, ENOX1, COXFA4L3, WNT10A, SIGLEC5, SQOR, SQLE, PALM3, RASGEF1B, WWC1, INSIG1, NOX1, BHLHE41, DGKA, TBC1D14, HAS3, GRP, SEMA4B, SMS, ERP27, IL1R1, TMEM64, HMGCS1, FREM2, KRT13, GALM, SFMBT1, VRK1, NUCB2, TRIM7, UTP18, DNAJC5B, LRRC59, XAGE2, VGLL1, C7orf57, STXBP5L, ITGB4, CNDP1, TRIM37, LAD1, DIRAS2, PGCKA1, TMPRSS2, ADAM21, AQP3, GCNT4, VGLL3, MOB3C, RIPK4, HOPX, SRPX2, KCTD1

Column: 41598_2022_20927_MOESM10_ESM.xlsx-Table_S1-TF_regulons_including-Unnamed_80
Caption: GATA3, and PPARG19. TF regulons, including TFs and all targets, are shown in Table **S2**  Supplementary Table S2
Genes (78): MMP14, EEF1A1, RCAN3, CDKL1, B3GALNT1, APOL1, ATP13A4, DDX19B, FABP5, NSD2, STRIP2, CHRM3, DSG3, SMAD7, GLRA3, ZNF33B, MTCL1, PYGL, RPS25, STX19, CCL15, ABCG1, BRINP3, GDA, CNPPD1, CLGN, EPHA7, ADH7, GSTO1, TRNP1, SOWAHC, DONSON, SPINK1, XKRX, SNCAIP, CTSH, NTS, HAS2, ARMH4, TOP1MT, HOXD13, DCDC1, TFAP2B, CTSE, ANXA10, SOX21, AKR1C2, FGF12, SHH, ADGRL3, CXXC4, PROC, MAP2K6, ABCC4, STN1, SYT1, CRTAC1, SCN8A, HTR7, HOXB8, COL17A1, SOX2, VAV2, GOLT1A, EEF1A2, IGBP1, HSD17B2, GFOD1, AIG1, SNAPC1, PIP5K1B, VSTM5, IL9R, GSTA1, KCTD20, C11orf52, ZP3, FERMT1

Column: 41598_2022_20927_MOESM10_ESM.xlsx-Table_S1-TF_regulons_including-Unnamed_81
Caption: GATA3, and PPARG19. TF regulons, including TFs and all targets, are shown in Table **S2**  Supplementary Table S2
Genes (74): PAQR7, IQGAP3, DIAPH3, QPRT, APOBR, SLCO1B3, SNCG, PBXIP1, FGFBP1, SCAMP5, UBASH3B, TAS2R38, DEPDC1, CLN3, ADAMTS20, KRT4, PROCR, KRT6A, TMEM139, MUCL1, ASAH1, ABCC4, TROAP, SLC20A2, APH1B, SLCO6A1, IL1A, AKTIP, SLC23A2, SERPINB13, BPGM, CDC20, ATP8B1, FAM3D, CRNN, ITIH6, FAXC, RAB11FIP2, ERLN, SERPINB2, GGT6, SKAP1, FUCA1, ACSM3, RAB36, SPINK1, GTSE1, QPCT, CRYZ, HTR2C, MCCC1, GALNT11, PAQR8, SOX2, CYSTM1, SYT13, CYP27C1, ENTPD5, SEL1L3, SOX21, PLK1, ORMDL3, TDRP, KIF13B, C11orf86, PVALB, NKAIN3, KIF20A, EN1, TMEM125, KRT77, MESD, MTCL1, VGLL3

Column: 41598_2022_20927_MOESM10_ESM.xlsx-Table_S1-TF_regulons_including-Unnamed_82
Caption: GATA3, and PPARG19. TF regulons, including TFs and all targets, are shown in Table **S2**  Supplementary Table S2
Genes (57): LACTB, TMC6, EPHA1, SP6, PIR, SNX6, NECTIN2, UPK3B, TBCA, FAM177A1, PHGR1, CRIM1, NR1H3, TJP3, MMP28, NCCRP1, EPHA4, TGM5, EFNA1, PGBDF, CADM1, FOXN1, DHRS7, THBS1, B3GNT3, KRT80, TH, NTMT1, TBC1D10A, SEMA4C, NECTIN3, CAMSAP3, TNK2, BBLN, TNPO1, TMEM40, GRHL1, SUN2, TCAF2, HID1, CNOT12, VWA1, MYO3B, SLC45A3, CEBPA, TRAF4, ANO6, SNAPC1, NPM1, SOCS2, SCNN1A, ZDHHC18, CDC42EP4, DGAT2, FOXF2, GAD1, TYW3

Column: 41598_2022_20927_MOESM10_ESM.xlsx-Table_S1-TF_regulons_including-Unnamed_83
Caption: GATA3, and PPARG19. TF regulons, including TFs and all targets, are shown in Table **S2**  Supplementary Table S2
Genes (55): SNX6, SNAPC1, EAPP, CASP1, SREBF2, NDUFB1, GIMAP2, COMMD6, RPL7, YIPF5, FASN, SYF2, SLC35E1, MAT2B, MARK2, PTPRF, RNF14, ZNF277, FA2H, COMMD8, RAB5B, NDUFA12, CAPZA2, MYL12A, DOT1L, NHSL3, PHF13, NYNRIN, IL17RE, RAB31, RXYLT1, RPS12, ANXA10, LPAR5, RPL34, RPL22, DNAJA2, ACACA, NFU1, SERINC1, C1GALT1C1L, SIRAL2, SLIRP, TET3, RPS15A, UFSP2, ERG28, ANTXR2, C1orf198, PTTG1IP, TMEM59, TES, ARPC3, PRKAR1A, TMSB4X

Column: 41598_2022_20927_MOESM10_ESM.xlsx-Table_S1-TF_regulons_including-Unnamed_84
Caption: GATA3, and PPARG19. TF regulons, including TFs and all targets, are shown in Table **S2**  Supplementary Table S2
Genes (148): LACTB2, USP1, PRDX1, GSTA1, TBX3, PIGX, ZNF513, MZT1, TCEA1, PLCD3, PLCXD3, VBP1, DNAJC4, FAM219B, ZNF276, PYROXD2, SPATA20, TAPBPL, OSTC, LSM3, IFT56, SMS, DPM1, CTTN, TNFRSF14, NADSYN1, CNN3, NUCB2, ARHGEF10L, FCHSD1, MRPL47, PAIP1, BTBD9, MAD2L1, LIN7A, CCT5, GFPT1, EIF2S2, ENDOD1, MTERF4, SNX4, PTK6, EXOSC1, ACTL6A, LZTS2, EREG, PLOD2, LDB1, HR, SLBP, CACYBP, MLF1, SNRPB2, IRS1, DGLUCY, MTHFD2, CALU, CALM2, NME1, RIPK3, HACD2, PRDX6, FHIP1B, SPOCD1, TMEM178A, IDI1, DAZ1, POMP, IFT140, NDC1, PLCH2, SKA2, PCNA, COPB2, DUOXA1, CHD3, CALR, NADK2, PSMA6, PSMA2, CHEK1, DELE1, ANO9, CEBPG, STAT6, CLIC4, CCSAP, COPRS, TMEM70, PDIA6, MRPL3, GCSH, AP1G2, STK25, DCK, SEC61G, STK36, MGP, CSE1L, IL13RA2, TPM3, C4orf46, GGCT, HSPA13, SSH3, UBA2, UBE2T, SH2D3A, PRDX4, HPS1, DEK, SAE1, APOBEC3D, PSMC1, CALCOCO1, COX6C, TEX30, ZFYVE27, EBNA1BP2, POLR2K, TAF8, PKIB, SLC2A9, RHEB, ANP32E, EIF1AY, CDKN3, ELOC, HAUS1, TYSND1, CKS2, RAP2A, ABCD3, WDR76, GTF3A, RBM4, GGH, BIN3, ILF2, BOLA3, CPD, FHIP2B, BRIX1, ATOH8, CCNE2, HOMEZ, COX17, DBI

Column: 41598_2022_20927_MOESM10_ESM.xlsx-Table_S1-TF_regulons_including-Unnamed_85
Caption: GATA3, and PPARG19. TF regulons, including TFs and all targets, are shown in Table **S2**  Supplementary Table S2
Genes (112): NDC80, CDC6, ATOH8, SVBP, B3GNT9, NUSAP1, PNPO, KIF18A, RACGAP1, CCNE2, CDKN3, KDM1B, BRIP1, DEPDC1, CRY2, TTK, BLM, CCNB1, KIF20A, ZNF552, EREG, GIMAP6, RILPL2, CKAP2L, KIF11, CENPI, UBA2, CCSAP, KIF15, BUB1, ANLN, SASS6, ECT2, TRIP13, XPOT, KIF14, HASPIN, BIRC5, FCRLB, SGO1, VSIR, RRM2, NR1D2, MXD4, CDC25C, POLQ, MCM10, CENPK, DEPDC1B, CENPE, MELK, NCAPH, KIF4A, NUDCD1, ORC1, KIF23, NEK2, CEP55, PARPBP, THRA, KNL1, EME1, ROGDI, HMMR, TOP2A, PRC1, SACK1D, PER1, AURKA, CDK1, NCAPG, CIP2A, NUF2, RAD51AP1, PER3, ZNF695, KNSTRN, ESCO2, CENPQ, PTTG1, CDCA8, XRCC2, DLGAP5, CLSPN, CENPF, CCNB2, SKA3, TEF, DTL, RTL6, CDC7, TPX2, ATAD2, CDC25A, SKA1, RETREG3, GINS1, PER2, CCNA2, MAD2L1, DSCC1, CENPW, ZBTB3, AURKB, EXO1, ASPM, BUB1B, TEX30, KIF2C, SHCBP1, PLK4, LMNB1

Column: 41598_2022_20927_MOESM10_ESM.xlsx-Table_S1-TF_regulons_including-Unnamed_86
Caption: GATA3, and PPARG19. TF regulons, including TFs and all targets, are shown in Table **S2**  Supplementary Table S2
Genes (107): HUWE1, FAM78B, UFSP2, SETD5, FRG1, ZNF706, TMEM59, CAPZA2, ZNF398, TANC2, NDUFA12, MXRA7, TET3, HECTD4, PRR14L, BCL2L11, ARID1A, TRIM25, LRP4, ATP5F1E, SLC25A20, IFT57, RPL34, COX7C, TIAM1, PFDN5, DOT1L, MGAT2, AGO2, MARK2, WIPF2, MRPL17, PIK3C2B, MYL6, NHSL1, SNX6, LMTK2, DAPK1, HADH, MAP3K9, SLC36A1, NFU1, BEND5, SYF2, FZD5, ATXN2L, TENT4A, SERTAD2, GHITM, YIPF5, SUFU, TOMM7, ZNRF3, RPL27, SLIRP, SUN1, MYL12A, COMMD8, RPS15A, RPS12, SLC22A1, RPL35A, ZDHHC5, COMMD6, EPB41L1, RFFL, TMEM14C, ILF3, AOC2, NCOA6, POLR1A, DDI2, COPS4, SDHB, POU5F1, DNMT3A, OTUD7B, ACOX3, TGFBRAP1, ARPC3, TSC22D2, FHDC1, GAR1, BEND3, RPL22, SEMA5A, CTSS, SARAF, UBB, DOP1B, LPCAT3, NBPF11, GTF3C2, AGR2, PTPRF, PRKCE, PSMB8, ZNF66, C1orf226, RALGAPA2, SELENOT, SERPINB1, RAB32, KMT2D, SMARCC1, SMG7, UXT

Column: 41598_2022_20927_MOESM10_ESM.xlsx-Table_S1-TF_regulons_including-Unnamed_87
Caption: GATA3, and PPARG19. TF regulons, including TFs and all targets, are shown in Table **S2**  Supplementary Table S2
Genes (32): NACA, GTSE1, GLRX, MMP7, TUBGCP3, TYMS, UHRF1, ISCU, UBAC2, IQGAP3, POLR3GL, IK, RPL36AL, PFDN5, PPP1R3D, KIF18B, PRKAR2A, GART, HACD1, HDLBP, PLK1, COMMD1, YWHAG, HSCB, FOXM1, TFDP1, STK24, PSME3, SRSF2, FEZ1, DHRS7B, ANKMY2

Column: 41598_2022_20927_MOESM10_ESM.xlsx-Table_S1-TF_regulons_including-Unnamed_88
Caption: GATA3, and PPARG19. TF regulons, including TFs and all targets, are shown in Table **S2**  Supplementary Table S2
Genes (27): NFIA, CRCT1, VDAC1, KRT37, RND2, ATF7IP, TCEANC2, MANF, WDR48, TMED9, SPRR2D, PHGR1, ZNF510, CDC14B, PGPEP1, ZNF711, NSUN7, CHI3L2, ZNF552, FAM25A, MTURN, TFDP2, ZDHHC13, ZNF345, NUDT16, FCRLB, TAF8

Column: 41598_2022_20927_MOESM10_ESM.xlsx-Table_S1-TF_regulons_including-Unnamed_89
Caption: GATA3, and PPARG19. TF regulons, including TFs and all targets, are shown in Table **S2**  Supplementary Table S2
Genes (201): NRAS, OXSR1, DLG4, VRK1, CUL2, MRPL47, PCNA, PBK, MZT1, B3GNT9, DEPDC1, POF1B, GNL3, ACVR1C, TMED2, BLTP3B, NAE1, ANP32E, UTP18, P2RX6, PTPRS, UMPS, LIN9, RAD23B, CENPQ, THSD4, NCAPG, CLVS1, GGH, VDAC1, CDKN3, SNRPB2, HMMR, TFRC, TFEB, RAB5A, ESCO2, SELENOI, METTL2A, CLTC, IGFBP2, HSPA4L, SH3TC1, GPSM3, PDIK1L, SH3BGRL2, CA12, RHEB, ZYG11B, DBI, CCNE2, TXNDC16, RASA3, KIF11, PDCD10, CCSAP, SNRPD1, ANKH, ITGA3, NEK2, PGM3, GNPNAT1, SEC61G, LFNG, NSF, LOXL1, MMP2, ZWINT, YES1, CKS2, AMACR, NBN, CCT5, MDFI, CCNB1, PIEZO2, UBE2V2, GPR149, DISC1, CACYBP, ECT2, GOLT1B, HS3ST1, PANK1, NUP37, COPB2, USP1, CEP55, PRRC1, RASA4, USP46, GINS1, PORCN, GTF2B, IDI1, CDC42EP5, S100A3, CLGN, TMPO, NUP58, DCBLD1, SNX4, APCDD1, CDK1, ACAP2, PARPBP, HMGCR, NUDCD1, GIPR, TUBA4A, GGCT, PAPPA2, CYGB, CASP6, FDFT1, KIF18A, ACAT2, RLIM, SLC19A2, GLO1, TOMM70, TOP2B, CCNA2, GAMT, HMGCS1, SLC38A5, ABCD3, HOOK1, NIPAL1, LNPK, CEBPG, RANBP9, ZFYVE28, LPXN, INSIG1, VBP1, ATOH8, DCK, RAPGEF3, KRT20, FRMD5, NDC80, PDGFA, OCLN, MAL2, UBA2, CCDC117, CHEK1, MARVELD1, RALBP1, ADAMTS15, CD44, FKBP4, KPNB1, RACGAP1, SCEL, SQLE, RAD51AP1, PAIP1, TTK, VAMP7, TCEA1, MTHFD2, XPOT, MLF1, SH3RF1, DEK, BRIX1, NDUFV2, NAA50, NDC1, WDR45B, SH2D3A, NXN, IGFBP3, PLEKHG3, TUBG2, PKIB, CYP51A1, CD24, DCUN1D1, DLGAP5, PRDX1, GTPBP4, CCDC43, FBXO45, MAD2L1, TEP1, PRR5L, PPP4R2, ARMC1, OSTC, DBR1, GOLGA5, CMPK1, ACTL6A, CSE1L, ZNF367, CARD10, GCLM, ACSL1

Column: 41598_2022_20927_MOESM10_ESM.xlsx-Table_S1-TF_regulons_including-Unnamed_90
Caption: GATA3, and PPARG19. TF regulons, including TFs and all targets, are shown in Table **S2**  Supplementary Table S2
Genes (31): TICRR, S100A7, NFIL3, GPI, TSC22D2, TMEM218, MYBL2, NXPH1, ZSCAN16, RUNX2, NDRG1, NPW, NECTIN4, ANGPTL4, DEPP1, DEMA1, COMMD9, PLPBP, RHOXF1, DDX19B, THYN1, ZNF32, IRF2BP2, IL36G, ERRFI1, DDB1, IRS2, IER5, TMEM223, FCRLB, CWC15

Column: 41598_2022_20927_MOESM10_ESM.xlsx-Table_S1-TF_regulons_including-Unnamed_91
Caption: GATA3, and PPARG19. TF regulons, including TFs and all targets, are shown in Table **S2**  Supplementary Table S2
Genes (32): ST13, STK32A, ITGA6, ADORA1, ENTPD3, NRTN, ARHGAP6, PARD6A, AQP8, NEURL3, TIGD3, CAST, PFN4, NOXO1, KRT86, IGBP1, FOXA3, RHOBTB1, EIF4B, CLCA4, POU4F3, ATP6V0E2, RPL6, E2F1, NSUN6, ZFYVE9, PHF11, C16orf95, HCRTR1, CPNE9, NHEJ1, SLC16A11

Column: 41598_2022_20927_MOESM10_ESM.xlsx-Table_S1-TF_regulons_including-Unnamed_92
Caption: GATA3, and PPARG19. TF regulons, including TFs and all targets, are shown in Table **S2**  Supplementary Table S2
Genes (33): STRN3, PRPF18, AGL, RAB35, PIK3C2A, CYC1, C8orf33, FCHO2, ESRRA, LRRC1, FMR1, JMJD4, MAF1, MAZ, WDR44, COMMD5, FEM1A, MRPL34, ZFTRAF1, RABEP1, GPAA1, ITFG1, TIGD5, STX8, IRF2BP1, AP3B1, FEZ2, PPP1R16A, ZNF696, SLC52A2, ELF1, MICU1, SAAL1

Column: 41598_2022_20927_MOESM10_ESM.xlsx-Table_S1-TF_regulons_including-Unnamed_93
Caption: GATA3, and PPARG19. TF regulons, including TFs and all targets, are shown in Table **S2**  Supplementary Table S2
Genes (42): ZNF277, EIF4B, SIX3, UBE2Q2, PIF1, RUMY2, CXorf49B, TROAP, RECQL4, THG1L, IGBP1, CDCA3, RPS23, LRRC71, ERVV-2, SLC15A5, TLX1, CELF3, NSG1, RUMY3, TICRR, SLC6A3, NSA2, NACA, SLC12A5, EEF1A1, FOXM1, DCST1, BTBD10, RPS24, TPPP2, PLK1, CXorf49, APLF, RUMY1, RPL5, SPAG5, CTXND1, KIF18B, ESPL1, BDH2, HEPHL1

Column: 41598_2022_20927_MOESM10_ESM.xlsx-Table_S1-TF_regulons_including-Unnamed_94
Caption: GATA3, and PPARG19. TF regulons, including TFs and all targets, are shown in Table **S2**  Supplementary Table S2
Genes (158): SLITRK6, TSPAN4, LIN7A, NOA1, AKR1C4, TRAF3IP2, DRC10, CXCL17, KCNK5, SELENBP1, SQOR, SLC50A1, GDPD3, NUDT1, GEM, CAMK1, FFAR2, BLVRB, ABCD3, FAM50A, LGALS3, SLCO4A1, SEC13, RASSF2, NFE2L2, PRLR, ATP6V0E2, TUBB2B, MRPL33, RPIA, SRPK2, SLC25A25, MCRIP1, TDO2, RNF157, KLF5, SFTA2, PDLIM1, CTSW, DPM3, COPRS, MGAT4A, PKN1, PRDX4, CLDN3, SOX15, VWA1, XBP1, PRDX1, SPNS2, VGLL1, PLEKHS1, FABP3, SNTB1, SDR42E1, SFTPA2, SLC35E4, STON2, LPCAT1, GADD45G, GDF15, MPP1, TP63, POR, SPRR2A, PIM3, MYDGF, TUBB2A, ALPP, FAT2, STBD1, RARRES1, IL1R2, BIRC7, SLC14A1, TRIB3, SLC41A2, MTX2, SLC2A6, CAPG, GMPPB, CLDN4, TSHZ2, ST6GAL2, HMOX1, GTF3A, SLC30A2, CAST, DGKH, SMS, SLC2A9, CENPX, BCL11B, TJP3, TMEM97, MTHFD2, SHROOM2, KRTAP5-10, IRS1, MED8, LAGE3, KCTD1, CNGB1, GLRX5, RAB20, RPN1, YIPF2, TMEM106C, VWA8, FEN1, TTC39A, COPG1, CCDC167, GNE, AKR1A1, KCNK13, HOPX, SLC31A2, PBX1, IDH2, PSMB3, PMP22, ANXA3, NSG1, RNASE1, PREX1, FOXO1, POLE4, SLC39A7, KCNG1, CALR, FUOM, SHROOM3, LRRC59, SH3KBP1, CTSL, UPK3A, QPRT, TTC9, TNNC1, RHOV, GRB2, FBLN1, ANXA9, CST2, PPP1R14D, METRNL, CD177, FLVCR2, SIGLEC6, GALM, MCC, PDIA5, FAM110C, DHCR24, ARRB1, E2F1, MECOM

Column: 41598_2022_20927_MOESM10_ESM.xlsx-Table_S1-TF_regulons_including-Unnamed_95
Caption: GATA3, and PPARG19. TF regulons, including TFs and all targets, are shown in Table **S2**  Supplementary Table S2
Genes (105): FASTKD5, NMT1, SPTY2D1, RPS2, XBP1, TESK2, EEF1B2, CCNB1IP1, TPT1, RPL36, RPS14, EIF3K, DBNDD2, LYN, OSBPL11, BLTP3B, LANCL3, EEF2, C19orf12, RPS15, TMEM101, RPL11, COX5B, GBP3, CHMP2A, CLIP1, F2RL1, RPL37A, RPL10A, COPB2, ANXA4, LIN54, CDK2, IMPDH2, PSAP, BTN2A2, EFTUD2, RACK1, RNF19B, RPL7A, DSC3, RALBP1, RPS3, RPL29, HEATR5A, OAS3, CNIH4, RPL14, RPS12, RPL15, PTPN1, ARFGAP3, MRPS27, STAT2, TMEM208, DMAC1, EEF1G, RPL18, TRAFD1, SPECC1, OAS1, NOCT, RPL35, NAGK, RPSA, GDPD2, DAPL1, IL4I1, RPL10, PRXL2A, SPOP, RPL13, RPS8, RPS7, SRRM3, CMTR1, ESD, CNDP2, DDX52, GPR27, RPL3, TAOK3, DRAM1, VHL, RAB8A, TFIP11, RPS18, CHKA, PERP, RPS3A, SLCO1A2, RPL27A, DMXL2, MZT2A, CIAPIN1, IRAK2, SH3KBP1, RPL31, TNFAIP3, RPL32, RPL5, RPS13, ASB8, ITSN2, FBL
